Gene lists read by software from the paper's tables and supplementary files (Rummagene). Names were converted to human gene symbols, whatever the organism studied; row order is not kept.

Genes (35): CFHR1, CFI, APOC3, KRT1, HPX, HPR, APOA4, IGF2, AGT, SERPINA5, A2M, KRT10, APOD, APOE, MASP2, PGLYRP2, HP, PLG, MST1, ELAVL3, APOL1, KRT14, APOA1, C6, F2, SAA4, FGA, C3, SERPINC1, SERPINF1, SLC25A42, APCS, APOH, C4A, ITIH1
Column: 13020_2021_Article_462.nxml--Gene_name
Caption: as p < 0.01. Three types of PCs were found to get altered. PC (22:2(1**3**)  Identified proteins in HTN-PDS patients with body mass index (BMI) from normal to high (N–H)APOA1AGTAPODAPCSAPOEHPRA2MMASP2SERPINC1KRT14CFICFHR1SERPINA5SERPINF1ELAVL3APOL1KRT10SLC25A42HPAPOC3MST1C3C4AF2SAA4HPXC6FGAAPOHIGF2KRT1PLGITIH1APOA4PGLYRP2

Paper: PMC8265088
